Paper: PMC8965361
Gene lists read by software from the paper's tables and supplementary files (Rummagene). Names were converted to human gene symbols, whatever the organism studied; row order is not kept.

Column: SYB2-16-59-s005.docx-0-Gene_symbol
Caption: WTAP. The full name, function, and coefficient of these genes are shown in Table **S4**  Table S4  Click here for additional data file
Genes (5): FTO, METTL3, WTAP, YTHDF1, ZC3H13

Column: SYB2-16-59-s004.docx-0-Genes
Caption: < 0.05. The nine prognosis‐related m6A RNA methylation genes showed in Figure 4a, Table **S3**  Table S3  Click here for additional data file
Genes (9): FTO, HNRNPC, METTL14, METTL3, WTAP, YTHDC1, YTHDF1, YTHDF2, ZC3H13
